Source: Rummagene, which extracts columns of genes from supplementary tables. Genes are given as human symbols even where the study used another organism, and not in the table's order.

Genes (71): AKR1C2, ALOX12, AOX1, APOE, ATOX1, BAG2, BNIP3, CAT, CCL5, CCS, CYGB, DHCR24, DUOX1, DUSP1, EPHX2, EPX, FHL2, FOXM1, FTH1, GCLC, GCLM, GLA, GPX1, GPX2, GPX3, GPX4, GSR, GSS, GSTP1, GSTZ1, HMOX1, HSP90AA1, HSPA1A, LHPP, MB, MPV17, MSRA, NCF1, NCF2, NCOA7, NOX4, NOX5, NQO1, NUDT1, PDLIM1, PRDX1, PRDX2, PRDX3, PRDX4, PRDX5, PRDX6, PRNP, PTGR1, PTGS1, PTGS2, RNF7, SELENOP, SELENOS, SIRT2, SLC7A11, SOD1, SOD2, SOD3, SQSTM1, SRXN1, TRAPPC6A, TTN, TXN, TXNRD1, TXNRD2, UCP2
Column: mmc1.xlsx-Oxidative_stress-Unnamed_0
Caption: Multimedia component 1

Genes (32): ACKR3, C5, CCL2, CCL25, CCL26, CCL27, CCL28, CCL5, CCL7, CCR1, CCR10, CCRL2, CKLF, CMKLR1, CMTM1, CMTM3, CMTM4, CXCL1, CXCL12, CXCL14, CXCL16, CXCL2, CXCL3, CXCL5, CXCL8, CXCR2, CXCR6, FPR1, HIF1A, SLIT2, TLR4, TYMP
Column: mmc1.xlsx-Chemokines_and_receptors-Unnamed_0
Caption: Multimedia component 1

Genes (41): ACE, ADORA1, BDKRB1, BDNF, CCL2, CD4, COMT, CSF1, DBH, EDN1, EDNRA, FAAH, GCH1, GDNF, HTR2A, IL18, IL6, KCNIP3, MAPK1, MAPK14, MAPK3, MAPK8, NGF, P2RX4, P2RX7, PENK, PLA2G1B, PTGER1, PTGER3, PTGER4, PTGES, PTGES2, PTGES3, PTGS1, PTGS2, SCN3A, SCN9A, TACR1, TLR4, TRPA1, TRPV1
Column: mmc1.xlsx-Pain-Unnamed_0
Caption: Multimedia component 1

Paper: PMC7677716
